Paper: PMC5067595
Gene lists read by software from the paper's tables and supplementary files (Rummagene). Names were converted to human gene symbols, whatever the organism studied; row order is not kept.

Column: CNS-22-298.nxml--mRNA_Gene_symbol
Caption: Compared to healthy controls, in patients with MS, 33 “trans” genes were identified (Table **4**)  “Trans” mechanism of the aberrant lncRNAsNUFIP2LYRM7EPHA10XDHMARVELD3CLDN11PARD6GSCN2BDCDC5IAPPHHIPSEMA5AGPR26NRIP3SMAD2LRRC2DNAJC22SLC14A2YIPF4SLC30A7
Genes (20): CLDN11, HHIP, SMAD2, YIPF4, SCN2B, NRIP3, SEMA5A, IAPP, DNAJC22, SLC14A2, EPHA10, XDH, NUFIP2, LYRM7, GPR26, PARD6G, SLC30A7, MARVELD3, LRRC2, DCDC1
